Paper: PMC10105475 (part 3 of 3)
Source: Rummagene, which extracts columns of genes from supplementary tables. Genes are given as human symbols even where the study used another organism, and not in the table's order.

Column: 13148_2023_1477_MOESM2_ESM.xlsx-Unique_i-BET858_24h-Gene_Symbol
Genes (1053): AACS, AADAT, AANAT, ABCA1, ABCC3, ABCC4, ABCC5, ABHD1, ABHD15, ABHD17B, ABLIM2, ABO, ABRAXAS1, ACAP1, ACHE, ACOX2, ACSS1, ACTL10, ACVR2B, ACY3, ADAMTS4, ADAP2, ADCY3, ADGRG5, ADGRG6, ADGRL1, ADRA2C, AFAP1L2, AFF4, AGAP2, AGER, AGPAT3, AGR3, AGTR1, AHCYL2, AHI1, AIFM3, AKR1C3, AKT3, ALAD, ALG3, ALKBH3, ALKBH8, ALOX12, ALS2, AMIGO2, AMZ1, ANKRD26, ANKRD35, ANKRD53, ANKRD6, ANKRD9, AP3B2, AP4S1, APC2, APH1B, APOBEC3F, ARAP3, ARC, ARG2, ARHGAP10, ARHGEF10L, ARHGEF19, ARHGEF28, ARHGEF40, ARHGEF6, ARID3A, ARL10, ARL6IP1, ARPIN, ARSK, ARVCF, ASGR1, ASIC1, ASNS, ATF3, ATG2A, ATG2B, ATOSA, ATP10B, ATP11B, ATP13A2, ATP2C2, ATP5MC1, ATP6V0A1, ATP6V0D1, ATP9A, AXIN2, AZIN2, B2M, B3GALNT1, B3GAT3, B4GALT2, BACE1, BAIAP2L2, BAZ1A, BCL2L11, BCL6B, BEST1, BMP7, BNC2, BNIP1, BOLA3, BRD2, BRINP1, BRIX1, BRME1, BTBD16, BTG1, BTNL9, C11orf96, C14orf132, C15orf62, C19orf44, C1QL4, C1orf159, C2CD4A, C2CD4C, C5orf34, CA8, CACHD1, CACNA2D3, CACNG4, CALM1, CAMK2N1, CAMSAP3, CAPN12, CAPN2, CAPN9, CARD10, CARNS1, CASK, CASKIN1, CASKIN2, CASP9, CASR, CASTOR2, CBFA2T2, CBX4, CCDC106, CCDC134, CCDC146, CCDC148, CCDC149, CCDC160, CCDC186, CCDC188, CCDC191, CCDC24, CCDC27, CCDC68, CCDC74A, CCDC86, CCDC88B, CCM2L, CCN5, CCND3, CD164L2, CD200, CD47, CD69, CD83, CDC42BPG, CDCA2, CDCA7, CDH1, CDIP1, CDK2AP1, CDK6, CDKN1C, CEP131, CEP170B, CEP250, CEP295NL, CFAP184, CFAP300, CFAP52, CFAP54, CFAP91, CFAP97, CGREF1, CHD5, CHRNA5, CHST1, CHST3, CIART, CIMIP5, CIRBP, CITED4, CKB, CLCC1, CLCN5, CLDN5, CLIC5, CLK1, CLMP, CNNM3, CNPY4, CNTNAP2, COL1A2, COL9A3, COMT, COPZ2, COQ3, CORO2A, COX10, CPE, CPEB2, CPNE2, CRACR2B, CREG1, CRIM1, CSPG5, CSRNP1, CTNNA2, CTPS2, CTSK, CTSS, CTSV, CTTNBP2, CUEDC2, CXCL14, CYB5R1, CYS1, DAGLA, DAPK2, DAZAP1, DCPS, DCTD, DEGS1, DEGS2, DENND2A, DEPTOR, DGAT1, DGCR2, DHODH, DHX58, DIAPH2, DKK3, DLG2, DLGAP3, DLX2, DMC1, DMRT3, DNAJB2, DNAJC12, DNASE1, DNPEP, DPYSL4, DRC7, DRC9, DTNA, DTWD1, DTX1, DUS2, DUSP14, DYNC1H1, DYRK3, E2F8, ECE1, ECHDC3, ECM1, EDIL3, EEF1A2, EFCAB5, EFEMP2, EFNB3, EGR1, EHD1, EHD2, EIF2D, ELF4, ELFN1, ELMOD3, ELOVL2, EMC9, EML6, EMP2, ENG, ENO3, ENTPD2, EPB41L4B, EPG5, EPHX1, EPS8, ERAP1, ERAP2, ERCC6, ERCC8, ERICH5, ESR2, ESYT3, ETFRF1, ETV2, EXO5, EXOC3L4, EXOC8, FADS1, FAH, FAM110B, FAM110C, FAM13B, FAM149B1, FAM153A, FAM177A1, FAM20C, FAM3C, FAM50B, FAM53C, FAM81A, FAM89B, FAM8A1, FANK1, FAT2, FBN3, FBXO17, FBXO33, FBXO4, FBXW12, FEZ1, FHIT, FLG, FLNA, FLT3, FNDC10, FNDC11, FNDC4, FOXD1, FOXE1, FOXJ2, FOXP2, FRAT1, FSD1, FTL, FUT9, FZD1, GABPB2, GADD45A, GADD45B, GALNT1, GALNT6, GALT, GAMT, GAN, GCDH, GDE1, GDF6, GDI1, GET4, GFRA3, GJB2, GJB5, GLRX, GLRX2, GLUD1, GMNC, GOLGA6L10, GPD1, GPN1, GPR146, GPR155, GPR161, GPR27, GPR37, GPR68, GPRASP2, GRAMD1B, GREB1, GRIA4, GRID2, GRIN3B, GRN, GSK3B, GSKIP, GSTM3, GSTM4, GSTO2, GTF2B, GULP1, GYG1, H1-10, H1-6, H2AC18, H2AX, H2BC17, H3-3A, H3-3B, H3C1, H3C12, H4C11, H4C14, H4C2, H4C4, HACL2, HAS3, HBEGF, HCAR2, HDAC5, HDGF, HECA, HECW2, HELZ2, HIF3A, HIP1, HMGA2, HMOX1, HMOX2, HMX2, HOXA11, HOXA5, HOXB2, HOXB3, HOXD9, HPX, HS3ST3B1, HSDL1, HSPE1, HTR3A, HVCN1, ICA1L, ICAM2, ID1, ID3, ID4, IDS, IER5, IFI27L2, IFI6, IFITM1, IFNLR1, IGSF10, IGSF23, IKZF3, IL1RN, IL6R, IMPDH2, ING1, INPP4B, INTS15, INTS3, INTU, IPCEF1, IPO13, IPO8, IRAG2, IRGQ, IRS2, ISM2, ITPA, ITPKB, IVNS1ABP, JAZF1, JHY, JUND, KCNJ11, KCNN1, KCNN3, KCNQ4, KCP, KCTD13, KDM3A, KIAA0040, KIF1B, KLF11, KLF14, KLHDC8B, KLHL23, KLHL24, KLHL28, KLRG1, KRT13, KRT6A, LAD1, LAG3, LAMP5, LARS1, LAYN, LCA5L, LCMT2, LDB2, LDLRAP1, LEPR, LGALS2, LGSN, LILRB5, LIMCH1, LIPE, LIPK, LITAF, LLGL2, LMF1, LMNA, LMX1A, LPIN3, LPP, LRATD2, LRGUK, LRP1, LRPAP1, LRRC28, LRRK1, LSM5, LSM7, LSMEM1, LSS, LTBP4, LURAP1L, LUZP1, LY75, LYRM9, LYSMD1, LYSMD2, MAB21L1, MAML2, MAMLD1, MAN1A1, MANEA, MANSC1, MAP3K6, MAPK11, MAPK12, MARCKSL1, MARVELD1, MAST2, MAST4, MATK, MB, MCM5, MCRIP1, MECOM, MED24, MEGF6, MEOX1, METTL18, MIA2, MID2, MKS1, MKX, MLANA, MLLT11, MLLT6, MLNR, MLPH, MMP24OS, MN1, MORN5, MOSPD1, MPC1, MPND, MPP2, MPV17L2, MRAP2, MRAS, MRGPRF, MRNIP, MROH6, MRPL15, MRPL24, MRPS15, MRPS35, MRTO4, MSC, MSL1, MSS51, MSX1, MT1F, MTA1, MTA3, MTFP1, MTRF1, MVB12A, MXD4, MYL6B, MYLK, MYO5C, MYO9A, MYORG, MYRF, NAGK, NAV1, NBPF11, NBPF12, NBPF20, NCS1, NDEL1, NDP, NDUFA9, NDUFAF6, NEK3, NEK5, NELL1, NELL2, NEXMIF, NFIA, NHS, NKX3-1, NLRX1, NMNAT2, NNT, NOP16, NOS1, NOTCH1, NOTCH3, NOTUM, NOVA2, NPAS2, NPC1, NPC2, NPIPA1, NPIPB3, NR1I3, NR3C2, NRARP, NRP2, NSG1, NT5DC2, NTHL1, NUBPL, NUDT18, NUGGC, NUP210, NUTM2B, NWD1, NXPH2, OAT, OGDH, OGDHL, OMA1, OMP, OR2B6, OR56A3, ORMDL2, OSBPL8, OSGIN1, OSMR, OTX1, P2RY11, P3H4, PAK1, PAK6, PALM, PALM2AKAP2, PANK1, PAPSS1, PAPSS2, PBX2, PCBD1, PCDHA4, PCLAF, PCOLCE, PCSK1N, PCSK7, PDE6B, PDE8B, PDGFC, PDGFD, PDLIM3, PDLIM7, PDZRN3, PFAS, PFKP, PGF, PHF11, PHF2, PHYHIPL, PI4K2A, PIGB, PIGZ, PIH1D2, PILRB, PIM1, PIM2, PIP5K1B, PIWIL2, PKD1L1, PKN1, PLA2G15, PLAAT3, PLCXD3, PLEKHG4, PLEKHO2, PLIN2, PLIN5, PMM1, PNMA1, PNMA6A, PNPLA2, PODXL2, POGLUT3, POLN, POLR2A, POLR2L, POU3F1, POU5F1, PPARG, PPIL1, PPM1K, PPP1R13B, PPP1R14A, PPP1R15A, PPP1R2, PPP1R26, PPP1R2B, PPP1R3G, PPP2R5B, PPP4R1, PPRC1, PRDM10, PRDM11, PRDM13, PRIMA1, PRKCQ, PRRT4, PRXL2A, PTGER2, PTGFRN, PTPN13, PTPRJ, PTPRM, PTPRU, PYCARD, PYGM, QRFPR, QRSL1, QSOX1, RAB11FIP1, RAB13, RAB31, RAB39B, RAB42, RABIF, RAD51AP1, RAD51B, RAD9B, RAI1, RALYL, RANBP9, RARA, RASA3, RASAL1, RASD1, RASGRP1, RASL11A, RB1CC1, RBMS2, RBPMS, RELT, RENBP, RETREG3, RFLNA, RHEBL1, RIN1, RIOX2, RIPOR1, RLN2, RMDN2, RND1, RNF103, RNF123, RNF128, RNF141, RNF19B, RNF214, RNF223, RNF24, RNLS, RO60, ROBO2, ROM1, RP2, RPH3AL, RPS6KA4, RRS1, RSRP1, RTL8C, RTN3, RUFY4, RYBP, SACK1B, SAMD13, SARAF, SAXO2, SBNO2, SCAMP5, SCARF2, SCFD2, SCRN2, SCRT1, SDC1, SDF2L1, SECISBP2, SECTM1, SELENOV, SEMA3A, SEMA3G, SEPTIN8, SERP2, SERPINB6, SESN1, SETDB2, SFI1, SFRP1, SHBG, SHC2, SHISA2, SHISA4, SHLD1, SIDT1, SIGIRR, SIRT4, SLC15A1, SLC15A3, SLC1A1, SLC20A1, SLC25A12, SLC25A13, SLC25A27, SLC25A4, SLC27A4, SLC27A5, SLC29A2, SLC2A4RG, SLC35F1, SLC44A3, SLC5A5, SLC7A10, SLC7A2, SLC9A1, SLC9A8, SLCO3A1, SLFN5, SLITRK1, SLITRK2, SLITRK6, SLX4, SMAD3, SMAP2, SMIM45, SMKR1, SMPD1, SMYD5, SNCA, SNUPN, SNX32, SNX33, SOAT2, SOCS1, SOCS2, SOX11, SOX2, SOX21, SOX3, SPAG1, SPDYE2B, SPDYE6, SPECC1L, SPON1, SPRYD4, SPTBN1, SPTLC3, SRC, SREK1IP1, SRRM3, SSBP4, SSPN, SSTR3, ST6GAL1, ST6GALNAC3, ST8SIA2, STAG2, STAM2, STEAP2, STEAP4, STK17A, STK33, STK36, STMND1, STOML2, STON1, STRA6, STX1B, STXBP4, SUCLG2, SULT4A1, SUSD1, SUSD3, SV2C, SVEP1, SYN1, SYNGR3, SYT11, SYTL1, SYTL4, TACC1, TAFA3, TAOK2, TAS1R3, TBX21, TCEANC2, TCF3, TCF4, TCF7L1, TCIM, TCP11L2, TCTA, TDRD3, TEAD2, TECPR2, TERF2IP, TGM4, TGM5, THAP8, THBS3, THRA, THRB, THYN1, TICAM1, TIPIN, TLE5, TLX3, TM4SF1, TMEM126A, TMEM150A, TMEM151A, TMEM175, TMEM205, TMEM218, TMEM268, TMEM270, TMEM50A, TMEM51, TMEM52, TMEM54, TMEM63A, TMEM74, TMEM97, TMOD1, TMTC4, TMX4, TNC, TNFSF13, TNNI3, TNS2, TOLLIP, TOM1, TOM1L2, TOR1B, TP53I3, TPST2, TRABD2A, TRAF3, TRAF5, TRAPPC9, TRHDE, TRIM23, TRIM49, TRIM49C, TRIM66, TRIM7, TRIP10, TRIP13, TSC22D2, TSHZ2, TSPYL2, TST, TTC22, TTC28, TTC7A, TTLL11, TTN, TUBB8B, TUFT1, UBAP1L, UBE2A, UBE4A, UBR4, UFSP1, UHRF1, ULBP1, ULK1, UNC119, UNC13D, UNG, USH1G, USP20, USP53, UTP25, UXS1, VCP, VEGFB, VEGFC, VIPR1, VPS36, VPS37D, VPS52, VPS8, VSIG10, WASHC4, WDR12, WDR7, WDR76, WDR97, WNT4, WNT6, WNT7A, WSB2, XRRA1, XYLB, XYLT1, YBX2, ZBBX, ZBTB12, ZBTB2, ZBTB8A, ZC3H10, ZCWPW1, ZDHHC15, ZFP36L2, ZFP64, ZFP92, ZIC2, ZNF10, ZNF133, ZNF135, ZNF169, ZNF222, ZNF280C, ZNF333, ZNF343, ZNF354C, ZNF37A, ZNF423, ZNF442, ZNF468, ZNF507, ZNF517, ZNF541, ZNF544, ZNF579, ZNF589, ZNF605, ZNF630, ZNF66, ZNF667, ZNF677, ZNF701, ZNF703, ZNF710, ZNF75A, ZNF782, ZNF878, ZSWIM5, ZXDC
